Gene lists read by software from the paper's tables and supplementary files (Rummagene). Names were converted to human gene symbols, whatever the organism studied; row order is not kept.

Genes (6): MSH5, BAG6, C6orf47, CLIC1, GPANK1, PRB3
Column: 13567_2015_Article_215.pdf-8-Group

Paper: PMC4501127
